Gene lists read by software from the paper's tables and supplementary files (Rummagene). Names were converted to human gene symbols, whatever the organism studied; row order is not kept.

Genes (251): ABCF1, AKAP8, AKAP8L, API5, ATXN2, ATXN2L, BCLAF1, BMS1, BOP1, BRIX1, BYSL, BZW1, BZW2, C11orf68, CALR, CAPRIN1, CASC3, CCDC59, CEBPZ, CHERP, CHTOP, CNOT1, CSTF1, DAP3, DCAF13, DNTTIP2, DRG1, DYNC1H1, EBNA1BP2, EEF1G, EEF2, EIF2A, EIF2S2, EIF3A, EIF3C, EIF3D, EIF3E, EIF3H, EIF3J, EIF3L, EIF4ENIF1, EIF4G1, EIF4G2, EIF4G3, EIF5B, ELAC2, EXOSC10, FAM120A, FAM120C, FARSA, FASTKD1, FASTKD2, FASTKD4, FBL, FTSJ3, FYTTD1, GEMIN5, GNL2, GNL3, GNL3L, GSPT1, GTPBP1, GTPBP4, HARS2, HELZ2, HNRNPU, HNRNPUL1, HNRNPUL2, ILF2, IREB2, LRPPRC, LRRC47, LSM14A, LSM14B, LUC7L3, MOV10, MRM1, MRPL1, MRPL13, MRPL20, MRPL22, MRPL24, MRPL27, MRPL28, MRPL3, MRPL37, MRPL41, MRPL42, MRPL43, MRPL48, MRPL9, MRPS15, MRPS18A, MRPS23, MRPS26, MRPS27, MRPS31, MRPS5, MRPS7, MRPS9, MTPAP, NFX1, NOA1, NOC3L, NOL11, NOLC1, NOP14, NOP16, NOP2, NOP56, NOP58, NPM1, NSUN2, NSUN5, NUDT21, NUFIP2, NXF1, PA2G4, PAIP1, PARP1, PATL1, PEG10, PES1, PNN, POLR2B, POLRMT, PPAN, PRDX1, PRKDC, PRPF6, PTCD1, PTCD2, PTCD3, PURA, PURB, PWP2, R3HDM1, R3HDM2, RPL13, RPL13A, RPL14, RPL15, RPL17, RPL18, RPL18A, RPL19, RPL22, RPL23A, RPL24, RPL26, RPL27, RPL27A, RPL28, RPL29, RPL3, RPL30, RPL31, RPL34, RPL4, RPL5, RPL6, RPL7, RPL7A, RPL8, RPS10, RPS11, RPS12, RPS13, RPS14, RPS15, RPS15A, RPS16, RPS18, RPS19, RPS2, RPS20, RPS24, RPS25, RPS26, RPS27, RPS3A, RPS4X, RPS5, RPS6, RPS7, RPS8, RPS9, RPSA, RPUSD3, RPUSD4, RRBP1, RRP1, RRP12, RRP36, RRS1, RSL1D1, RTCB, SAP18, SARNP, SBDS, SECISBP2, SECISBP2L, SERBP1, SF3A3, SF3B1, SF3B2, SMG7, SND1, SNRPD1, SNRPN, SPATS2, SPATS2L, SRP68, SRPK2, SRRM2, SRRT, STRAP, SUB1, SUGP2, TCOF1, TDRD3, TFB2M, THRAP3, TNPO1, TOP3B, TRIM25, TRMT10C, TRUB2, TSLIG3A, TSLIG3B, UBA52, UBAP2, UBAP2L, UPF1, UPF2, UPF3B, URB1, USP10, UTP14A, UTP20, WDR46, XRCC6, XRN1, XRN2, YTHDF1, YTHDF2, YTHDF3, ZC3HAV1, ZCCHC3, ZNF326, ZNF598
Column: KRNB_A_2580180_SM9958.xlsx-Tabelle1-https_doi_org_10_1038_nmeth_4595

Genes (322): APEX1, API5, APOBEC3F, ARL6IP4, BRIX1, BTF3, BYSL, BZW1, C11orf68, C2orf15, CALR, CANX, CCDC59, CCDC86, CDC40, CHTOP, CNBP, CNOT10, COA6, CSTF1, CWC15, DAP3, DARS1, DBR1, DCAF13, DCP2, DEK, DIMT1, DUSP11, EBNA1BP2, EEF1A1, EIF1, EIF1B, EIF2S2, EIF3D, EIF3H, EIF3L, EIF4E, EIF4E2, EIF5, EIF5A, EMG1, ERI3, ETF1, EXOSC6, EXOSC9, FARSA, FAU, FCF1, FKBP4, FRG1, FYTTD1, GAR1, GNL3, GNL3L, GPATCH4, GRWD1, GTF2F1, GTPBP10, H1-0, H1-2, HABP4, HARS2, HMGB2, IFIT1, IFIT1B, IFIT2, IFIT3, IFIT5, ILF2, IMP3, ISY1, KYAT3, LLPH, LRRC47, LSM1, LSM14A, LSM14B, LSM2, LSM3, LSM4, LSM6, LUC7L2, LUC7L3, LYAR, MAGOH, MAK16, MDH2, MECP2, MRM1, MRM3, MRPL1, MRPL10, MRPL11, MRPL13, MRPL14, MRPL15, MRPL2, MRPL20, MRPL21, MRPL22, MRPL27, MRPL28, MRPL3, MRPL32, MRPL37, MRPL39, MRPL4, MRPL40, MRPL41, MRPL42, MRPL43, MRPL45, MRPL54, MRPL9, MRPS11, MRPS12, MRPS14, MRPS15, MRPS21, MRPS23, MRPS24, MRPS26, MRPS28, MRPS31, MRPS35, MRPS5, MRPS7, MRPS9, MRTO4, MTPAP, NAA38, NAF1, NGDN, NHP2, NIP7, NOL7, NOP16, NOP56, NOP58, NPM1, NPM3, NSA2, NSRP1, NSUN5, NUDT14, NUDT16, NUDT16L1, NUDT21, PA2G4, PARP1, PEG10, PES1, PHF5A, PIN4, POLR1G, POP7, PPIB, PRDX1, PRPF31, PRPF38A, PRPF38B, PRPF6, PTRH1, PURA, PURB, PURG, PUS1, PYM1, RAMAC, RAN, RANBP2, RARS2, RBBP6, REXO4, RIDA, RP9, RPF1, RPF2, RPL10, RPL10A, RPL11, RPL12, RPL13A, RPL14, RPL15, RPL17, RPL18A, RPL19, RPL21, RPL22, RPL23, RPL23A, RPL24, RPL26, RPL27, RPL27A, RPL28, RPL29, RPL3, RPL30, RPL31, RPL32, RPL35, RPL35A, RPL36, RPL36A, RPL37A, RPL4, RPL5, RPL6, RPL7, RPL7A, RPL7L1, RPL8, RPLP0, RPP25, RPP25L, RPP30, RPP38, RPS10, RPS11, RPS12, RPS13, RPS14, RPS15, RPS15A, RPS16, RPS17, RPS18, RPS19, RPS19BP1, RPS2, RPS20, RPS21, RPS23, RPS24, RPS25, RPS26, RPS27, RPS27A, RPS27L, RPS3A, RPS4X, RPS5, RPS6, RPS7, RPS8, RPS9, RPSA, RPUSD2, RPUSD3, RPUSD4, RRP1, RRP36, RRP8, RRP9, RRS1, RSL1D1, RTCA, RTCB, SAP18, SARNP, SARS2, SBDS, SECISBP2, SECISBP2L, SERBP1, SF3A2, SF3A3, SLBP, SMNDC1, SNIP1, SNRNP40, SNRPA1, SNRPB, SNRPD1, SNRPD2, SNRPD3, SNRPG, SNU13, SPATS2, SPATS2L, SRFBP1, SRP14, SRP19, SRP54, SRP72, SSBP1, STRAP, SUB1, SURF6, SYF2, TEFM, TENT5A, TFAM, TFB1M, TFB2M, THUMPD1, TRMT10A, TRMT10C, TRMT6, TRUB2, TSFM, TSLIG3A, TSLIG3B, TSNAX, TUFM, UTP15, UTP23, UTP3, YARS1, YARS2, YTHDF1, YTHDF2, YTHDF3, ZCCHC24, ZCCHC3, ZCCHC7, ZCCHC9, ZNF326, ZRANB2
Column: KRNB_A_2580180_SM9958.xlsx-Tabelle1-https_doi_org_10_1038_s41598-023-32245-9

Genes (551): AAR2, AARS1, ABCE1, ABCF1, ACO1, AFF4, AGFG1, AIMP1, AIMP2, AKAP8, AKAP8L, ALKBH5, APEX1, API5, ATXN2, ATXN2L, BCCIP, BCLAF1, BMS1, BOP1, BRIX1, BUD13, BYSL, BZW1, BZW2, C1QBP, CACTIN, CALR, CANX, CAPRIN1, CARS1, CCDC59, CCDC86, CCNT1, CD2BP2, CDC40, CDC5L, CDK9, CEBPZ, CHERP, CLK2, CMSS1, CNOT1, CNOT10, CNOT11, CNOT3, CNOT7, CNOT9, CPSF1, CPSF2, CPSF3, CRNKL1, CSTF1, CSTF3, CTIF, CTU2, CWC15, CWC22, CWC27, CWF19L1, CWF19L2, DARS1, DBR1, DCP1A, DCPS, DDX19A, DEK, DENR, DIMT1, DIS3, DIS3L, DIS3L2, DNMT1, DNTTIP2, DRG1, DRG2, DUS1L, DUS3L, DYNC1H1, DYNLL1, EBNA1BP2, EDC3, EDC4, EED, EEF1A2, EEF1B2, EEF1D, EEF1G, EEF2, EEF2K, EFTUD2, EIF1, EIF2A, EIF2AK4, EIF2B1, EIF2B2, EIF2B3, EIF2B4, EIF2B5, EIF2S2, EIF3A, EIF3D, EIF3E, EIF3I, EIF3J, EIF3K, EIF3L, EIF3M, EIF4E, EIF4E2, EIF4ENIF1, EIF4G1, EIF4G2, EIF4G3, EIF5, EIF5B, EIF6, ELAC2, EMG1, EPRS1, ESF1, ETF1, EXO1, EXOSC1, EXOSC10, EXOSC2, EXOSC3, EXOSC4, EXOSC5, EXOSC7, EXOSC8, EXOSC9, EZH2, FAM120A, FAM120B, FARSA, FARSB, FAU, FBL, FIP1L1, FTO, FTSJ3, GAPDH, GCFC2, GEMIN4, GEMIN5, GEMIN6, GFM1, GNL1, GNL2, GNL3, GNL3L, GPATCH1, GPATCH4, GPKOW, GRWD1, GTF2F1, GTPBP1, GTPBP4, HARS1, HBS1L, HEATR1, HEXIM1, HNRNPC, HNRNPU, HNRNPUL1, IARS1, ILF2, INTS1, INTS12, INTS13, INTS14, INTS2, INTS3, INTS4, INTS5, INTS7, IPO11, IPO4, IPO5, IPO7, IPO8, IPO9, ISG20L2, ISY1, KARS1, KIN, KPNB1, LARS1, LARS2, LAS1L, LONP1, LRPPRC, LRRC47, LRRFIP1, LRRFIP2, LSG1, LSM1, LSM14A, LSM14B, LSM2, LSM3, LUC7L, LUC7L3, MAGOHB, MAK16, MEPCE, METTL1, METTL2A, METTL3, MOV10, MPHOSPH10, MPHOSPH6, MRPL1, MRPL38, MRPL39, MRPS22, MRPS27, MRPS31, MRTO4, MTIF3, N4BP1, NAA38, NAF1, NARS1, NAT10, NCBP1, NCBP3, NGDN, NMD3, NOB1, NOC2L, NOC3L, NOC4L, NOL10, NOL11, NOL6, NOL7, NOL9, NOLC1, NOM1, NOP14, NOP16, NOP2, NOP53, NOP56, NOP58, NOP9, NPM1, NPM3, NSUN2, NSUN5, NUDT21, NUFIP2, NUTF2, NXF1, PA2G4, PAIP1, PAPOLA, PARK7, PARP1, PATL1, PCF11, PDCD4, PDE12, PELO, PES1, PHAX, PHF5A, PIN4, PINX1, PNN, POLR1G, POLR2A, POLR2B, POLR2E, POP1, POP4, PPAN, PPIH, PPP1R8, PPWD1, PQBP1, PRDX1, PRIM1, PRKDC, PRP4K, PRPF18, PRPF19, PRPF31, PRPF38A, PRPF38B, PRPF39, PRPF4, PRPF40A, PRPF6, PSIP1, PSMA1, PSMA6, PTCD3, PTGES3, PUM3, PURA, PUS1, PUS7, PUS7L, PWP2, PYM1, QTRT2, RAE1, RAN, RANBP6, RARS1, RBBP6, REXO2, REXO4, RIDA, RIOK1, RIOK2, RNASEH2A, RNASEH2B, RNASEH2C, RNASET2, RNH1, RNMT, RO60, RPF2, RPL10, RPL10A, RPL11, RPL12, RPL13, RPL14, RPL15, RPL17, RPL18A, RPL19, RPL21, RPL22, RPL23, RPL23A, RPL24, RPL27, RPL27A, RPL28, RPL29, RPL3, RPL30, RPL31, RPL32, RPL34, RPL35, RPL35A, RPL36, RPL37, RPL37A, RPL38, RPL4, RPL5, RPL6, RPL7, RPL7A, RPL7L1, RPL8, RPL9, RPLP1, RPLP2, RPP30, RPP40, RPS10, RPS11, RPS12, RPS13, RPS14, RPS15, RPS15A, RPS16, RPS18, RPS19, RPS2, RPS20, RPS21, RPS23, RPS24, RPS25, RPS27A, RPS27L, RPS29, RPS3A, RPS4X, RPS5, RPS6, RPS7, RPS8, RPS9, RRP1, RRP12, RRP15, RRP1B, RRP36, RRP9, RRS1, RSL1D1, RTCA, RTF1, RUVBL1, RUVBL2, SAMD4B, SAMHD1, SARNP, SART1, SBDS, SCAF1, SECISBP2L, SERBP1, SETD7, SETX, SF3A1, SF3A2, SF3A3, SF3B1, SF3B2, SF3B3, SFSWAP, SHQ1, SKIC8, SLU7, SMAD5, SMG1, SMG5, SMG6, SMG8, SMN1, SMNDC1, SND1, SNIP1, SNRNP27, SNRNP40, SNRPA1, SNRPD1, SNRPD2, SNRPD3, SNRPE, SNRPF, SNRPG, SNU13, SNW1, SPATS2, SPATS2L, SRFBP1, SRP14, SRP54, SRP68, SRP72, SRP9, SRPK2, SRRT, SSU72, STRAP, SUGP1, SUGP2, SUPT5H, SURF6, SUZ12, SYMPK, TAF9, TARS1, TCERG1, TCOF1, TENT4B, TFAM, TFIP11, TGS1, THOC1, THOC2, THOC3, THOC5, THOC6, THRAP3, THUMPD1, THUMPD3, TNPO1, TNPO2, TNPO3, TOP1, TOP3B, TPR, TRIM25, TRMT10A, TRMT10C, TRMT11, TRMT112, TRMT1L, TRMT5, TRMT6, TRMT61A, TRNT1, TRUB1, TSEN34, TSFM, TSLIG3A, TSLIG3B, TSN, TSR1, TSR2, TSR3, TST, TUFM, TYW3, UBA1, UBAP2, UBAP2L, UPF1, UPF2, UPF3B, URB1, URB2, USP10, USP39, UTP14A, UTP18, UTP20, UTP3, VARS1, WARS1, WDR12, WDR3, WDR36, WDR4, WDR43, WDR5, WRAP53, XAB2, XPO1, XPO4, XPO5, XPO7, XPOT, XRCC6, XRN1, XRN2, YARS1, YTHDC1, YTHDF1, YTHDF2, YTHDF3, ZC3HAV1, ZC3HAV1L, ZCCHC3, ZNF598, ZNHIT6
Column: KRNB_A_2580180_SM9958.xlsx-Tabelle1-https_doi_org_10_1038_s41467-019-08942-3

Genes (44): AGBL5, ANKRD30BL, ARMH4, C3orf85, CCDC200, CLASP1, DPP9, ENPP2, ERCC1, FCGR2A, FMC1, GALNTL6, GCNT1, HFM1, HJV, INSIG2, KCTD2, LTA4H, LUC7L2, MCRIP2, MORF4L1, NFKBIA, NFYB, PABPC4, PDE3A, PID1, POM121L2, PTCD3, RAB11A, RNF38, RPL13A, RPL32, RPS18, RPS2, RPS29, SARAF, SHF, SLCO5A1, TMSB4X, TRIM41, UBAC2, UNC45B, VPS52, WDR74
Column: KRNB_A_2580180_SM9957.xlsx-All_int_annotated-Unnamed_4

Genes (263): ACTB, ACTG1, ACTMAP, ADAT2, AGBL5, AIM2, ALDOA, AMZ1, ANKMY1, ANKRD30BL, ANKRD50, ANKS1B, AP2B1, ARMH4, ATF5, BCL2L2-PABPN1, C3orf85, CAPRIN1, CCDC200, CCDC91, CCNI, CDH1, CDH4, CFAP99, CFL1, CHD3, CHSY3, CLASP1, CLTC, COL22A1, COTL1, CRACD, CRLF1, CSKMT, CTC1, CTSC, CTSD, CXCL2, DIP2C, DIPK1A, DLG2, DNAJC1, DPP9, DYNC2H1, ECSIT, EDA, EEF2, EIF4A1, EIF4A2, EIF4G2, ELOVL5, ENPP2, ERCC1, FAM107B, FAM234B, FAU, FCGR2A, FEZF2, FHIT, FIG4, FLVCR2, FMC1, FN1, FTL, FZD3, GALNTL6, GAMT, GAPDH, GCNT1, GNA12, GNAI2, GPI, GPX4, GREB1, GSE1, H1-4, H2AC11, H2AC16, H2AJ, H2BC10, H2BC15, H2BC17, H2BC4, H2BC6, H3C10, H3C13, H3C3, H3C8, H4C13, H4C9, HAUS7, HECTD4, HFM1, HINT3, HJV, HNRNPA2B1, HNRNPAB, HNRNPU, HOOK2, HSP90AA1, HSP90AB1, HSPA8, IL4I1, INSIG2, JAK2, KCTD2, LBHD1, LDHA, LRRC28, LRRTM4, LTA4H, LUC7L2, MAN2A1, MAP3K13, MAST1, MCL1, MCRIP2, ME1, MED12L, MFSD2A, MICOS10, MICOS10-NBL1, MORF4L1, MT1F, MT1H, MT2A, MTF1, MYH9, MYO9A, MYRIP, NAA38, NBEAL1, NBL1, NCAPG2, NEO1, NFKBIA, NFYB, NOP53, NUCB1, NUCLEOLIN, NUP62, ODC1, OST4, PA2G4, PABPC1, PABPC4, PABPN1, PARP16, PCBP2, PDE10A, PDE3A, PFN1, PGK1, PGLS, PHYKPL, PID1, PKM, PLCG2, PLEKHA7, PLK2, PLXNA1, PNRC1, POM121L2, POTEF, PRTN3, PTCD3, PTMA, PTPRU, RAB11A, RAB3IL1, RACK1, RCC1, RCOR1, RNF220, RNF38, RNPEPL1, RPL10, RPL11, RPL12, RPL13, RPL13A, RPL23, RPL24, RPL26, RPL27, RPL28, RPL3, RPL30, RPL31, RPL32, RPL38, RPL5, RPL8, RPLP0, RPLP1, RPLP2, RPS11, RPS13, RPS14, RPS15, RPS16, RPS18, RPS19, RPS2, RPS20, RPS21, RPS29, RPS8, RPSA, S100PBP, SARAF, SERBP1, SERF2, SHF, SIAE, SIL1, SLC25A21, SLC37A3, SLC39A11, SLCO5A1, SMOC1, SNRPA, SNX11, SNX29, SNX32, SORCS2, SYCP2L, TAGLN2, TBCA, TEX36, TFDP2, TGFBR1, TKT, TLDC2, TMSB10, TMSB4X, TPK1, TPR, TRABD2A, TRIM28, TRIM41, TUBA1B, TUBA4A, UBA52, UBAC2, UNC45B, USP14, VAC14, VPS52, VTI1A, WDR74, WDR83, YBX1, YWHAE, YWHAZ, ZFP36L1, ZFTA, ZNF385B, ZNF44, ZNF540, ZNF571, ZNF609, ZNF814
Column: KRNB_A_2580180_SM9957.xlsx-Joined_Norm_annotated-Unnamed_4

Genes (297): ACAP3, ACTB, ACTG1, AGBL5, AJM1, ALDOA, ALS2, AMFR, ANKMY1, ANKRD30BL, ARL8B, ARMH4, ATP2A2, ATP5F1D, ATP6V0E1, ATXN2L, AZIN2, B4GALNT2, BICRA, BTBD2, BTF3, C1QBP, C3orf85, CALR, CBLN2, CCDC200, CCDC38, CCDC78, CCSER1, CD59, CDH1, CDKN2C, CEBPA, CELF4, CKAP5, CLASP1, CLCNKA, CLDN1, CNIH1, CNN2, CNPY3, CNTN3, COL23A1, CPNE4, CROCC, CSDE1, CYB5D2, CYC1, DIP2B, DIPK1A, DLG2, DMD, DNAH2, DOT1L, DPP9, DRC8, DRC9, DTNBP1, EDA, EEF2, EIF1, EIF3J, EIF4A1, ENO3, ENPP2, EPHA7, ERCC1, ERN1, ERP29, ERV3-1, FASTKD4, FCGR2A, FLNA, FLVCR2, FLYWCH1, FMC1, FSTL5, FTL, GALNTL6, GAPDH, GCNT1, GDF15, GMPS, GNA12, GPR17, GREB1, GRINA, GSG1L, H1-2, H1-4, H1-5, H2AC11, H3-3A, H3C10, H3C11, H3C4, HES7, HEXB, HFM1, HINT3, HJV, HMCN2, HMGA1, HNRNPAB, HSPD1, HSPG2, ID2, IFI30, IFT38, IGFBP7, IL17D, INSIG2, KAT6A, KCTD1, KCTD2, KDELR1, KHDC4, KHDRBS1, KIAA1671, KIZ, LAMP2, LAPTM5, LASP1, LFNG, LHX3, LIMS2, LLGL1, LOC112694756, LOC128125822, LRPAP1, LTA4H, LUC7L2, LYN, MAP1S, MARK4, MAVS, MCRIP2, MEX3C, MOK, MORF4L1, MT1E, MT1H, MT1X, MT2A, MYC, MYH9, NCOR2, NDUFS7, NELL1, NFKBIA, NFYB, NHSL2, NKX2-3, NOP56, NSD2, NT5DC2, NTRK1, OAZ1, OAZ2, ODC1, OSBPL1A, OVOL2, PABPC1, PABPC4, PARP10, PARVB, PCBP1, PCDH11Y, PDE3A, PEMT, PFN1, PHACTR1, PHB2, PID1, PIK3IP1, PLCG2, PLXDC1, PNRC1, POM121L2, PPARA, PPM1F, PPP1CA, PRKCE, PRRG3, PSMD8, PSTPIP2, PTBP3, PTCD3, PTP4A1, PXN, RAB11A, RAB3GAP2, RAB7B, RACK1, RAD9A, RCC1, RELN, REPIN1, RNASE11, RNF38, RORB, RPL10, RPL10A, RPL12, RPL13, RPL13A, RPL18, RPL18A, RPL19, RPL27A, RPL28, RPL32, RPL35A, RPL36, RPL37, RPL38, RPL4, RPL5, RPL8, RPLP2, RPS11, RPS12, RPS13, RPS16, RPS17, RPS18, RPS19, RPS2, RPS20, RPS23, RPS29, RPS3, RPS5, RPS8, RSPH14, S100A11, SARAF, SCAND3, SDHAF3, SELENOS, SERF2, SFRP1, SH2D3A, SHANK2, SHF, SIL1, SLC25A21, SLC44A1, SLC47A1, SLC9A9, SLCO5A1, SNX11, SNX5, SOX6, SPDYE10, SRGAP2C, SRSF4, SSBP3, ST8SIA6, SUMO2, SYT7, SYTL3, TAF1D, TAGLN2, TBL1Y, TEX264, THSD7B, TKT, TMEM132B, TMEM70, TMSB4X, TNFSF9, TRIM28, TRIM41, TSC22D4, TTYH3, TUBA1B, TXNL4A, UBA52, UBAC2, UBASH3B, UBXN7, UNC13A, UNC45B, VAC14, VDAC1, VIM, VPS37A, VPS52, WDR74, WNK4, YWHAG, ZFAND5, ZFHX3, ZNF185, ZNF367, ZNF775
Column: KRNB_A_2580180_SM9957.xlsx-Joined_Lo_annotated-Unnamed_3

Genes (296): ACAP3, ACTB, ACTG1, AGBL5, AJM1, ALDOA, ALS2, AMFR, ANKMY1, ANKRD30BL, ARL8B, ARMH4, ATP2A2, ATP5F1D, ATP6V0E1, ATXN2L, AZIN2, B4GALNT2, BICRA, BTBD2, BTF3, C1QBP, C3orf85, CALR, CBLN2, CCDC200, CCDC38, CCDC78, CCSER1, CD59, CDH1, CDKN2C, CEBPA, CELF4, CKAP5, CLASP1, CLCNKA, CLDN1, CNIH1, CNN2, CNPY3, CNTN3, COL23A1, CPNE4, CROCC, CSDE1, CYB5D2, CYC1, DIP2B, DIPK1A, DLG2, DMD, DNAH2, DOT1L, DPP9, DRC8, DRC9, DTNBP1, EDA, EEF2, EIF1, EIF3J, EIF4A1, ENO3, ENPP2, EPHA7, ERCC1, ERN1, ERP29, ERV3-1, FASTKD4, FCGR2A, FLNA, FLVCR2, FLYWCH1, FMC1, FSTL5, FTL, GALNTL6, GAPDH, GCNT1, GDF15, GMPS, GNA12, GPR17, GREB1, GRINA, GSG1L, H1-2, H1-4, H1-5, H2AC11, H3-3A, H3C10, H3C11, H3C4, HES7, HEXB, HFM1, HINT3, HJV, HMCN2, HMGA1, HNRNPAB, HSPD1, HSPG2, ID2, IFI30, IFT38, IGFBP7, IL17D, INSIG2, KAT6A, KCTD1, KCTD2, KDELR1, KHDC4, KHDRBS1, KIAA1671, KIZ, LAMP2, LAPTM5, LASP1, LFNG, LHX3, LIMS2, LLGL1, LRPAP1, LTA4H, LUC7L2, LYN, MAP1S, MARK4, MAVS, MCRIP2, MEX3C, MOK, MORF4L1, MT1E, MT1H, MT1X, MT2A, MYC, MYH9, NCOR2, NDUFS7, NELL1, NFKBIA, NFYB, NHSL2, NKX2-3, NOP56, NSD2, NT5DC2, NTRK1, OAZ1, OAZ2, ODC1, OSBPL1A, OVOL2, PABPC1, PABPC4, PARP10, PARVB, PCBP1, PCDH11Y, PDE3A, PEMT, PFN1, PHACTR1, PHB2, PID1, PIK3IP1, PLCG2, PLXDC1, PNRC1, POM121L2, PPARA, PPM1F, PPP1CA, PRKCE, PRRG3, PSMD8, PSTPIP2, PTBP3, PTCD3, PTP4A1, PXN, RAB11A, RAB3GAP2, RAB7B, RACK1, RAD9A, RCC1, RELN, REPIN1, RNASE11, RNF38, RORB, RPL10, RPL10A, RPL12, RPL13, RPL13A, RPL18, RPL18A, RPL19, RPL27A, RPL28, RPL32, RPL35A, RPL36, RPL37, RPL38, RPL4, RPL5, RPL8, RPLP2, RPS11, RPS12, RPS13, RPS16, RPS17, RPS18, RPS19, RPS2, RPS20, RPS23, RPS29, RPS3, RPS5, RPS8, RSPH14, S100A11, SARAF, SCAND3, SDHAF3, SELENOS, SERF2, SFRP1, SH2D3A, SHANK2, SHF, SIL1, SLC25A21, SLC44A1, SLC47A1, SLC9A9, SLCO5A1, SNX11, SNX5, SOX6, SPDYE10, SRGAP2C, SRSF4, SSBP3, ST8SIA6, SUMO2, SYT7, SYTL3, TAF1D, TAGLN2, TBL1Y, TEX264, THSD7B, TKT, TMEM132B, TMEM70, TMSB4X, TNFSF9, TRIM28, TRIM41, TSC22D4, TTYH3, TUBA1B, TXNL4A, UBA52, UBAC2, UBASH3B, UBXN7, UNC13A, UNC45B, VAC14, VDAC1, VIM, VPS37A, VPS52, WDR74, WNK4, YWHAG, ZFAND5, ZFHX3, ZNF117, ZNF185, ZNF367, ZNF775
Column: KRNB_A_2580180_SM9957.xlsx-Joined_Lo_annotated-Unnamed_4

Genes (204): ACTB, AGBL5, AJM1, ALS2, ANKMY1, ANKRD30BL, ANKRD50, AP2A1, ARFGEF1, ARMH4, ATP5F1C, ATP5F1D, ATP6AP2, ATP6V1G1, AZIN2, BCL2L11, BTF3, C3, C3orf85, CALR, CCDC200, CCDC38, CCDC78, CCNI, CELF4, CHCHD2, CHD3, CIC, CIRBP, CLASP1, CLNS1A, CLTA, CNIH1, COMT, CROCC, CSDE1, CST3, CTC1, CTSD, CYC1, DDX3X, DGLUCY, DLG2, DPP9, EDA, EDF1, EIF4A1, EIF4EBP2, EIF4G1, ELF1, ENOX1, ENPP2, ERCC1, ERV3-1, FBXO31, FCGR2A, FEZF2, FHL3, FMC1, FOXN4, FTH1, FUS, GABRA5, GABRB3, GADD45A, GALNTL6, GCNT1, GCSH, GNAI2, GREB1, GSE1, H1-2, H3-3A, H3C4, H4C2, HAUS7, HES7, HFM1, HJV, HNRNPU, HSPD1, IGF2BP1, IGFBP7, INSIG2, IPO5, JSRP1, KCNN1, KCTD2, KDELR1, LAMP5, LAPTM5, LRPAP1, LTA4H, LUC7L2, MAP1LC3B, MAT2A, MAZ, MCRIP2, MORF4L1, MT2A, MXD3, MYLIP, MYOCOS, NAA38, NELL1, NFKBIA, NFYB, NOP56, OAZ1, PABPC4, PADI2, PAK2, PARVB, PCBP2, PDE3A, PEMT, PHB2, PID1, PLPPR5, PLXDC1, PLXND1, POLD4, POM121L2, PPARA, PPP1R3F, PRELID1, PRTN3, PSPC1, PTCD3, PTMA, PXN, RAB11A, RACK1, RAD9A, RBMX, RNF38, RPL10, RPL12, RPL13A, RPL18A, RPL23A, RPL28, RPL32, RPL35, RPL37A, RPL38, RPL5, RPLP1, RPLP2, RPS12, RPS13, RPS16, RPS18, RPS19, RPS2, RPS20, RPS21, RPS23, RPS27L, RPS28, RPS29, RPS5, RPS8, S100A10, SARAF, SDHAF3, SERF2, SESN1, SFRP1, SH2D3A, SH3BGRL3, SHF, SIL1, SLC25A6, SLC9A9, SLCO5A1, SNX3, STARD7, SUGP1, SUMO2, SYCP2L, SYTL3, TAF1D, TAGLN2, TAX1BP1, TENM3, TKT, TMEM123, TMSB4X, TRIM28, TRIM41, TXNDC5, UBAC2, UNC45B, VAC14, VPS52, WDR74, XPOT, YWHAG, YWHAZ, ZFP36L2, ZNF609, ZNF706, ZNF773
Column: KRNB_A_2580180_SM9957.xlsx-Joined_Gal_annotated-Unnamed_3

Genes (205): ACTB, AGBL5, AJM1, ALS2, ANKMY1, ANKRD30BL, ANKRD50, AP2A1, ARFGEF1, ARMH4, ATP5F1C, ATP5F1D, ATP6AP2, ATP6V1G1, AZIN2, BCL2L11, BTF3, C3, C3orf85, CALR, CCDC200, CCDC38, CCDC78, CCNI, CELF4, CHCHD2, CHD3, CIC, CIRBP, CLASP1, CLNS1A, CLTA, CNIH1, COMT, CROCC, CSDE1, CST3, CTC1, CTSD, CYC1, DDX3X, DGLUCY, DLG2, DPP9, EDA, EDF1, EIF4A1, EIF4EBP2, EIF4G1, ELF1, ENOX1, ENPP2, ERCC1, ERV3-1, FBXO31, FCGR2A, FEZF2, FHL3, FMC1, FOXN4, FTH1, FUS, GABRA5, GABRB3, GADD45A, GALNTL6, GCNT1, GCSH, GNAI2, GREB1, GSE1, H1-2, H3-3A, H3C4, H4C2, HAUS7, HES7, HFM1, HJV, HNRNPU, HSPD1, IGF2BP1, IGFBP7, INSIG2, IPO5, JSRP1, KCNN1, KCTD2, KDELR1, LAMP5, LAPTM5, LRPAP1, LTA4H, LUC7L2, MAP1LC3B, MAT2A, MAZ, MCRIP2, MORF4L1, MT2A, MXD3, MYLIP, MYOCOS, NAA38, NELL1, NFKBIA, NFYB, NOP56, OAZ1, PABPC4, PADI2, PAK2, PARVB, PCBP2, PDE3A, PEMT, PHB2, PID1, PLPPR5, PLXDC1, PLXND1, POLD4, POM121L2, PPARA, PPP1R3F, PRELID1, PRTN3, PSPC1, PTCD3, PTMA, PXN, RAB11A, RACK1, RAD9A, RBMX, RNF38, RPL10, RPL12, RPL13A, RPL18A, RPL23A, RPL28, RPL32, RPL35, RPL37A, RPL38, RPL5, RPLP1, RPLP2, RPS12, RPS13, RPS16, RPS18, RPS19, RPS2, RPS20, RPS21, RPS23, RPS27L, RPS28, RPS29, RPS5, RPS8, S100A10, SARAF, SDHAF3, SERF2, SESN1, SFRP1, SH2D3A, SH3BGRL3, SHF, SIL1, SLC25A6, SLC9A9, SLCO5A1, SNX3, STARD7, SUGP1, SUMO2, SYCP2L, SYTL3, TAF1D, TAGLN2, TAX1BP1, TENM3, TKT, TMEM123, TMSB4X, TRIM28, TRIM41, TXNDC5, UBAC2, UNC45B, VAC14, VPS52, WDR74, XPOT, YWHAG, YWHAZ, ZFP36L2, ZNF117, ZNF609, ZNF706, ZNF773
Column: KRNB_A_2580180_SM9957.xlsx-Joined_Gal_annotated-Unnamed_4

Paper: PMC12582121 (part 2 of 2)
